Gene lists read by software from the paper's tables and supplementary files (Rummagene). Names were converted to human gene symbols, whatever the organism studied; row order is not kept.

Genes (23): CD274, CD40, CD40LG, CD86, CTLA4, GUSB, IFNG, IL10, IL12B, IL17A, IL1B, IL2, IL22, IL4, IL6, ITGAM, PDCD1, PTGS2, PTX3, RPL15, TLR2, TLR4, YWHAZ
Column: DataSheet_2.xlsx-Design_Details-nCounter_PlexSet_Design_Details; DataSheet_2.xlsx-Isoform_Coverage-nCounter_PlexSet_Isoform_Coverage; DataSheet_2.xlsx-ProbeA-Comments; DataSheet_2.xlsx-ProbeB-Comments
Caption: Click here for additional data file

Genes (24): CD274, CD40, CD40LG, CD86, CTLA4, GUSB, IFNG, IL10, IL12B, IL17A, IL1B, IL2, IL22, IL4, IL6, ITGAM, PDCD1, PTGS2, PTX3, RPL15, TGFB1, TLR2, TLR4, YWHAZ
Column: DataSheet_2.xlsx-Design_Details-Unnamed_8; DataSheet_2.xlsx-Isoform_Coverage-Unnamed_2
Caption: Click here for additional data file

Paper: PMC9889921
